Gene lists read by software from the paper's tables and supplementary files (Rummagene). Names were converted to human gene symbols, whatever the organism studied; row order is not kept.

Genes (996): CCT3, CAPN2, EIF4A3, ELOC, SNRPB, ARPC2, AIMP1, TPP1, CPNE3, NSUN2, TRIM28, SNRPA1, DDX39B, SUCLG2, KRT9, HEATR3, PPME1, SUCLG1, SOD2, RAN, AHNAK, EHD1, PTER, ACTA2, PPP2R1B, ANXA2, PNN, HSPA1L, ACTN1, SEC23A, ATP6V1B2, KRT10, VCPIP1, GALK1, ARFIP2, FN3KRP, GDI2, RPS12, ABHD14B, TWF2, RTCB, ACTR10, ACO2, MAP1B, SNRPD3, PRDX6, NCBP1, HNRNPF, MCMBP, RPL23, PSMD2, CCT6A, PARK7, XPO1, EFHD2, VPS51, NIBAN1, PC, SHMT1, BID, ARF5, CHD4, PGAM2, KRT80, PPP2R2A, ALDH9A1, NPM1, KRT16, LARS1, EIF2B3, GOT2, UAP1, MCCC2, RAB1A, SP100, STAT3, TUBB6, P4HA1, PNPO, PSMB2, RBBP4, ARF3, ORC3, GLO1, SMG9, CBX3, NAA15, DLAT, PITRM1, LGALS1, CRKL, GART, G3BP1, CCDC97, QKI, ALDOC, TARDBP, RFC5, SSB, CCT8, ABCF2, PFKFB3, DTYMK, NUDC, AP1M1, MYH9, RAD50, MED17, GLS, PTBP1, RPS16, RNPEP, UBE2L3, PPIB, RAB5B, AUP1, REXO2, RARS1, TMEM33, RTN3, DERA, PFKP, CCT5, ANXA1, ENO3, NPLOC4, NTPCR, TYMS, ACAD8, GSTP1, UGP2, CLIC1, SRP9, HDAC2, HMGB2, UBE3C, RNMT, AKR1B1, POFUT2, SPTBN4, OTUB1, TSLIG3B, EIF3L, TAPBP, MYL12B, HSPA8, CNN3, PSMD3, PSMA3, CSTF3, P4HA2, HYOU1, VDAC2, PDIA5, ALDH6A1, YWHAH, CAD, TCP1, ILF2, TTLL12, VPS26A, U2AF2, DARS1, JUP, MAT2A, MAT2B, APRT, HNRNPA3, HADHA, HSPA5, SELENOO, DPP9, ACO1, SNRNP70, RAB5C, CDK1, AKR1C1, BCCIP, UBA1, ERRFI1, TPI1, HEXB, PSME1, ACTB, RPS9, S100A4, EHD2, BABAM1, APPL1, PSMC4, MAGED2, CFL1, MSH6, IARS2, POLR2A, PAPSS2, MOB4, H3-5, RPL4, NT5E, MCTS1, CSTB, RPL24, CLPP, HNRNPK, NEFH, PRDX1, TMPO, MSN, GPS1, VBP1, DCTN1, COPG1, GMPS, ACTR2, NHLRC2, PDS5A, ARCN1, TMOD3, RFC4, SYMPK, NUCLEOLIN, ELAC2, CYRIB, PAK2, HSP90AB1, PGM1, CYFIP1, ETFA, SNRNP200, PDIA3, NIBAN2, CYB5B, PSMC2, RHOA, H2AC25, HDAC1, RPS3A, POTEI, NR3C1, MCCC1, GFPT1, TGM2, LONP1, ATXN10, NUP62, DPYSL2, ENO2, PSME2, CLIC4, XPO5, MAP2K7, HSPB1, PPP2R2D, AHCY, PPP2R1A, HNRNPA1, MEPCE, ANXA11, TBC1D13, ENO1, PRPF4, HSPA4L, MATR3, TP53, ARPC4-TTLL3, PNP, EIF2B4, XRCC5, CAP1, WAC, RPL11, NT5DC1, HNRNPU, ARHGAP18, UBE2I, TOMM34, KRT4, DNAJA1, ALDH18A1, GSS, SEPTIN11, CCAR2, MBD3, RBBP7, IPO4, LDHB, MYH11, XRCC6, RAD21, NONO, POFUT1, HNRNPD, ADK, PSMD6, ATIC, KRT7, COPA, KRT6A, NASP, ARF4, CKB, PDCD6IP, IDH1, UPP1, ARFIP1, AK1, PGK1, H3C12, MAP2K1, RAB1B, HSD17B10, MCM7, EZR, TBC1D2, HAT1, ACTR1B, USP9X, ABCF1, PSMB3, OAT, CMPK1, HSP90AA1, UBA3, EIF5A2, MAP2K2, NAMPT, ESYT1, RACK1, OXSR1, SAR1A, PUF60, PSMB5, DHX9, PSMD1, SCYL1, CTBP2, TUBA1A, PFKL, GET3, CARS1, ACTA1, RPLP0, DEK, CHORDC1, RPL18A, CSTF2, ABCE1, APIP, RANBP3, H3-3B, PRDX4, MCM6, VCP, TPM3, GBF1, AMMECR1L, ACTR3, LRRC47, UBE2K, MCM4, GNAI2, PYCR3, PRDX5, GSR, POLR2B, RPL7A, KLC2, RECQL, NELFA, ARF1, TUBB1, VDAC3, ACOT7, RPS20, EIF3A, YWHAG, NIT1, PDIA4, ERO1B, HK2, PSMB4, HDGF, ERP44, TXNRD1, NUB1, PGM2, FLNC, KRT3, ECHDC1, ACAT2, TMX3, DDAH1, TALDO1, IDH3B, USO1, PGK2, INF2, YWHAE, SYNCRIP, PLAA, PFN1, SQSTM1, YWHAQ, USP5, OGFR, IDH2, SLIRP, PKM, PPP4R2, GANAB, STIP1, GMPPA, PREP, RPS23, PDHA1, HMGCL, LASP1, P4HB, RPL13, RPS25, WDR1, KRT5, ARPC3, NME1, WAPL, VDAC1, EEF1D, DYNC1LI1, ERP29, FASN, ARPC1B, GEMIN4, ANP32E, DSP, NUP98, PDIA6, PCBP1, RPS11, EEF1G, PPIA, ATP5F1A, SEPTIN10, DDX5, CACYBP, RPA2, PRKDC, PSMD13, BPNT1, ISG15, TBCD, MAPK9, PTGR1, DNAJC10, PSMA2, TUBA4A, PFKM, SLC25A4, NAP1L1, HNRNPH2, IARS1, PPP1CA, SEPHS1, H4C16, SF3B2, TARS1, ANXA6, IKBKB, UBA52, TKT, SARS2, PGLS, RPL17, CTSB, CAST, NUP107, CPOX, PCBP2, SEPTIN9, EIF3M, TK1, ILF3, H3-4, UBE2M, PSMA1, EIF6, CANX, EEF1A1, ANXA3, SCRN1, PSMB8, IMPDH2, NXN, EIF3B, PPP2CA, SEC13, TUBB2B, EIF3E, RPS17, ACP1, DRG1, GRPEL1, SKP1, RPS4X, BLMH, SYNE1, CLIC6, SEC31A, RPS3, IDH3A, DPP3, YWHAB, MCM5, MAP2K3, COPB1, AHSA1, RPL10L, MYL6, TXN, VCL, RPS2, AKR1C3, GSN, KRT1, PRMT5, ANP32A, SUGT1, PAFAH1B1, GLRX3, PPP2CB, DYNLL1, HNRNPH1, SERPINB6, RPL7, SFN, AIP, RPS27, MMS19, H2BC14, HSPH1, KYAT3, GSTO1, LTA4H, RPS6KA3, OGA, FEN1, TNPO1, ATP2A2, RPLP1, GSTCD, SEC24C, LAP3, RTRAF, MIF, MRPS35, PSMA6, SFPQ, BUB3, PEBP1, CD44, KPNB1, H3-7, HMOX2, RPL5, NPEPPS, EPS8L2, IQGAP1, HDLBP, SHMT2, ALDH1B1, HCFC1, PSMD7, SRRT, GNB1L, TRIM25, SNX12, HPCA, EIF4E, GRB2, DSTN, ESYT2, UCHL3, NAGK, EFTUD2, MDH1, CBR1, ACACA, SRP14, HNRNPLL, YES1, DDB1, PSME4, DHX15, NMT1, TXNDC17, HNRNPM, MAPRE1, PPM1G, TXNDC5, MYH10, ADH5, CNN2, PSAP, POTEE, KRT78, DLD, STK38, PML, POLD2, GRHPR, PCK2, SHKBP1, TMX1, ILKAP, CORO1C, AK2, PSMD14, GBE1, PYCR2, PRDX2, YWHAZ, CALB2, NANS, HDHD5, NUP205, RAC1, EIF3F, DDX1, GDI1, ACOT9, GAPDH, SMC1A, ARHGDIA, FLNA, CSE1L, HPRT1, UBE2V1, CASK, RPS5, LDHA, CCT7, FKBP8, TRIP10, CCT4, PSMD5, CUL4B, RPS18, MCM3, EPRS1, AK4, ACAA1, LRPPRC, PCBP3, DNM1L, ADSL, PLOD1, ECI1, KRT8, NAP1L4, CCT2, NCAPD2, ATP1A1, ACTR1A, GLUD1, OGDH, TXNDC12, DOCK7, RPA1, PPP6R3, VPS35, WRNIP1, HADHB, CORO1B, ZNRD2, RUVBL2, RO60, SMCHD1, HPCAL1, VAPA, RPL8, PGAM1, PPA1, PDXK, RPS6, RPRD1A, CAPZA1, S100A6, RPS14, XRN2, GFUS, PEPD, EIF5AL1, DDX39A, BCAR3, TUFM, TUBB4B, ACLY, SUPT5H, PSMC1, HMGB1, ACAD9, SMS, EEF2, GFPT2, SERPINH1, PLOD2, RPS15A, H2BC18, HNRNPL, MTHFD1, PCMT1, KHDRBS1, RANGAP1, UBA6, SPR, MAVS, ME1, ACTBL2, CAT, TLN1, PSMB1, PCNA, ACSL4, COPE, CTSD, ANP32B, CDA, ALDH2, CNDP2, NUP93, KRT2, FLNB, PAPOLA, ACAA2, FH, PSMA7, ACADVL, PAFAH1B3, PAPSS1, UBA2, KRT75, NME2, GTF2I, RTCA, CTH, PAFAH1B2, MAP4, TUBB, GLRX, GNL3, KRT77, RPL38, RPL19, AKR7A2, MACF1, VPS29, XPNPEP1, PFKFB2, RNH1, ETFB, REEP5, ZW10, SF3B6, RHOC, VARS1, HSPA9, SPTBN1, TPM4, EIF4G1, H2BC21, TUBB8, GNPDA1, PABPC1, TXNL1, HNRNPC, PDHB, PYCR1, WDR77, ANXA7, DIAPH1, CPNE1, ADAR, VIM, HSPD1, MDH2, PFAS, ATP6V1A, PRMT1, GSDME, TTN, UGDH, MTHFD1L, DDX17, IPO5, RUVBL1, TAGLN2, RDX, PTGES2, PPP1CB, ALDOA, PAICS, RPS6KA4, PSMC6, DYNLL2, PABPC4, GPI, DCTN2, FKBP4, CAPG, DDX3X, NUP85, STRAP, OSBP, FAM114A1, NUP153, HUWE1, ARPC4, API5, U2AF1, LIMA1, RFC2, PITPNA, PLIN3, SART3, ARL1, RAC2, GOT1, MED15, USP14, CSTF1, S100A11, CPPED1, SLC25A6, FARSB, STAT1, PSMC3, PSMA5, LCP1, CALR, GATD3, SAMHD1, PMPCB, PRPF8, AIMP2, PTGES3, RPL3, SF3A3, SF3B4, SF3A1, ANXA5, ECI2, BCAT2, TUBA8, EIF4H, PGPEP1, HSPA4, VAT1, CAPNS1, CAND1, NDRG1, HNRNPR, SF3B3, MAPK1, CTTN, CAPZA2, ZC3H15, PRKAR2A, COPS6, EIF5B, RPL15, EIF4A2, SCP2, ADRM1, AKR1C2, PALM2AKAP2, HSPA6, HSPA1B, PSMB7, INTS11, PSMD11, PLEC, KRT14, ZYX, RPRD1B, ELAVL1, CS, ACAT1, ECHS1, HSP90B1, RANBP2, SPTAN1, SRC, PSMC5, CTBP1, PLS1, MTA2, PNPLA2, CUTA, C1QBP, HNRNPA2B1, BZW1, KHSRP, GSTK1, HADH, RPS27A, H2BC13, GCN1, PLS3, RPL21, SF3B1, ALDH7A1, TRMT112, UBE2V2, GMFB, DUT, PSME3, CAPZB, DNAAF5, EIF3I, APEX1, LMNA, TSR1, SAE1, PGRMC1, PSMA4, SEPTIN6, PSMD12, COPS4, RPL10, COPB2, TIMP2, SERPINB1, PRKCSH, KDM1A, TUBB3, PSMD4, EEF1B2, S100A10, RPSA2, ARAF, PDP1, NUDCD1, LUC7L2, RPL12, SLC25A5, PRDX3, ACTN4, PABPC3, VASP, CCN1, KLC1, CDC37, SORD, RTN4, MSH2, HSDL2, G6PD, PITPNB, ILK, CPSF6, PDLIM5, NUP50, NECAP2, SEPHS2, H2BC26, ANLN, IPO7, HINT1, TSLIG3A, SPTBN5, SBDS, SND1, ERO1A, SEPTIN7, THRAP3, TFG, PPAT, DYNC1H1, NUP88, OLA1, ATL3, RPL14, PGD, EIF4A1, TRAP1, RPS8, CFL2, KRT79, BAX, ST13, ELP2, SF3B5, CRTAP, UBR4, KPRP, ACADM
Column: NIHMS778059-supplement-supp_tables.xlsx-heat_inact_19_chloroacetamide-symbol
Caption: examples of cysteines that were preferentially liganded by the latter fragments (Fig. 1d and **Supplementary Table 1**)

Genes (1058): ARL1, FLNA, ANXA2, PFKM, OLA1, ANXA11, OSGEP, MED15, MCCC2, ILF2, KRT79, RPL10L, GART, LRPPRC, MAGED2, WARS1, RANGAP1, PRKAR1A, EIF3E, PPP2CA, SEPTIN9, CPSF6, CASK, DTYMK, TSLIG3B, DRG1, SPTBN1, COPB2, PSMC4, DYNLL1, PSME2, PABPC1, PPP6R3, CAPZA2, EIF5, GEMIN4, EZR, HDGF, IPO7, PFKP, TXNDC5, WAPL, ARFIP2, PSMD12, PTER, NIBAN2, LCP1, SF3B2, NR3C1, BZW1, POLR2B, IARS1, NPLOC4, HNRNPA3, CCAR2, EIF4G1, PPM1G, RPL4, PCBP1, ALDOC, FASTKD4, PRKCSH, P4HB, ANXA7, PPP2R2D, AK4, MIF, PSMB5, GNPDA1, TXNRD1, NUDCD1, COPB1, PLEC, POTEE, NUP88, MAP4, PSMA4, CFL2, CRTAP, XPNPEP1, ADH5, PSMA5, ALDH1B1, AP3B1, RTN4, RUVBL1, SFPQ, SARS2, PABPC4, GFUS, HAT1, NAA25, S100A11, UBA2, VBP1, SHKBP1, RPL24, COPS2, COPE, DERA, PPP4R2, FOXK1, P4HA2, VAT1, PPA1, MCM7, CUL4B, HNRNPR, CSE1L, DDX39B, ANAPC7, PGK1, UBAP2, RAC1, CHORDC1, RHOA, KRT9, ACAD9, PITRM1, LGALS1, EIF4A2, CALR, ZC3H15, KHSRP, GSDME, PABPC3, HSP90B1, ANP32A, PREP, BUB3, IQGAP1, TCP1, GATD3, ACAA2, UBA6, PARK7, SEC24C, SBDS, HUWE1, DDAH1, EIF4H, SNX12, NAMPT, PSMD11, SEC13, G6PD, KRT75, CDK1, PSMA3, UBR4, MSN, MROH1, SHMT1, COTL1, PSMB3, FKBP8, ACP1, DNAJC7, IKBKB, KRT77, AUP1, HMOX2, GNL3, CYRIB, MYL6, PTGES3, TUBB1, MCM5, KLC2, PSME3, CORO1C, TXNIP, HSPA9, TBCD, VPS26A, RNH1, SUCLG2, POTEI, POFUT2, ANP32B, ATP2A2, SRP9, PDHB, LUC7L2, NME2, ELAVL1, NEFH, ARHGAP18, SHC1, PAPOLA, RPL18A, ABHD14B, RPS5, SEPTIN10, ARPC3, VDAC1, OPTN, DDX1, SF3B1, RUFY1, PGRMC1, PDS5A, GLO1, PSMD6, SCP2, PEPD, PGM2, ECHS1, WDR1, SNRNP70, MAP2K3, OGA, RPS6, BABAM1, IDH1, VCL, PPME1, RPL5, CLIC4, SNRPD3, TOMM34, HADH, PFN1, FN3KRP, PSMB8, NUP153, TPM4, RPS8, SF3B6, CNDP2, AKR1C3, PALM2AKAP2, SEPTIN7, RACK1, CSTB, MCM4, ESYT1, ARAP1, KRT2, EEF2, RPSA2, RPS23, RTN3, NPM1, DPYSL2, DYNC1LI1, ESYT2, ACADM, P4HA1, HK2, OGDH, HNRNPA2B1, SAE1, GALK1, AIMP1, LMNA, CUL4A, XPO1, CLIC1, EIF6, NME1, XRCC5, MCM3, MAPRE1, VDAC2, MAP2K7, H2BC13, HSPB1, CAPNS1, CRKL, GLRX3, CAP1, TXN, UBE3C, PDIA4, IRF2BPL, RNPEP, LDHA, TPR, TBC1D13, ANXA3, EIF3B, GSTZ1, TUBB4B, BAG2, TMX1, TUBB3, ZNRD2, COPS6, TUBB, DCPS, MAP2K2, STAT1, MOCOS, TRMT112, SEC16A, PSME1, ACOT7, FLNB, UBE2V2, ADAR, CACYBP, SERPINB1, AK2, ACTB, PLAA, C11orf68, TRAP1, HDHD5, KRT19, HEXIM1, CAPZA1, CTTN, KRT80, IMPDH2, ALDH6A1, HNRNPF, RPS16, SNRPA1, SEC23B, CD2AP, GET3, HNRNPA1, ACTBL2, TNPO1, TALDO1, WDR77, WASF2, PAICS, CCT3, UGP2, HSP90AA1, HNRNPLL, KDM1A, RPL21, ALDH16A1, PTBP1, RAB5A, SCRN1, PSMC3, EIF4A3, SPR, VARS1, ACTA2, FH, TLN1, NAP1L4, CCN1, TWF2, CALB2, GSR, RPS18, UBA1, PKM, ANLN, PTGR1, HSPBP1, NECAP2, RBBP4, PSMD3, H3-3B, POLR2A, GMPPA, U2AF1, CD44, DNAAF5, COPG1, RPS27, H3-5, ETFB, PGM1, MBD3, KRT7, COPS4, CYB5B, ATP6V1A, WASHC5, TUFM, FARSB, PRMT5, HSP90AB1, MDH1, DIAPH1, PDIA3, PUF60, GPS1, ORC3, RHOC, HRNR, SYMPK, RAC2, ACAD8, YWHAB, PGM3, SOD2, PSMD14, RNMT, PPP2R2A, PPIF, KRT78, SYNCRIP, XPO5, PPP2R1A, MCCC1, ECI1, KPNB1, TUBB2B, NDRG1, PSMD13, RFC2, NUP98, KRT4, TBC1D2, PDLIM5, SQSTM1, MMS19, CAT, MACF1, OSBP, KRT73, SEC23A, MYH9, H2BC18, CARS1, SMCHD1, H3-7, TIGAR, RPL38, RPL23, MAP2K1, PTPN11, PSMB4, PSMD4, TARDBP, PRDX3, TUBB6, ANXA6, INTS14, NUDC, VASP, H3C12, MYH11, EIF3L, TRIM25, H3-4, YES1, TTN, CDC37, PRDX1, GLUD1, TFG, UBE2I, H4C16, LRRC47, RPRD1B, TAPBP, MYL12B, XRCC6, TXNL1, TAGLN2, UPP1, CTBP2, TYMS, GBE1, RPS20, USP9X, SAMHD1, AHSA1, AKR1B1, ECPAS, PM20D2, SNRPB, NARS1, EFHD2, MAPK1, TXNDC12, DYNLL2, RPL13, SRC, GANAB, GSS, IPO5, YARS1, CAST, HDAC2, HSPA4, HDLBP, CTPS1, TRIM28, DNM1L, LDHB, DDX39A, ELAC2, PPP2CB, TGM2, HPRT1, DSP, RPS3A, ACTR3, CKAP5, TSR1, GOLPH3L, HNRNPUL2, RPLP0, ARPC1B, ADRM1, AIP, EIF5B, CHD4, RAD21, SMS, IPO4, PC, PGD, SHMT2, CHMP5, MED17, BPNT1, UBE2K, RECQL, MSH2, KLC1, RAPH1, PRMT1, RUVBL2, PRKDC, PSMC1, PCBP3, PCBP2, ACTN4, TPT1, CHCHD2, CLIC6, ACO2, OGFR, YWHAZ, PRDX5, NAA35, ACAT2, RPS9, YWHAG, TMPO, DDB1, LIMA1, PITPNB, PSMC6, RFC5, TPM3, VIM, PSMD8, PITPNA, THOC6, RPL19, PAK2, DNAJA1, PFKFB3, PFKFB2, U2AF2, DUT, KRT5, ANXA1, RPL7A, TMEM33, PRPF8, RABGGTA, SF3B3, CSTF2, EIF3I, MAP1B, MTA2, SERPINB6, EIF3G, H2BC14, DOCK7, PLIN3, APEX1, PSMC5, SF3B5, EIF4A1, PDCD6IP, SF3A3, PRRC2C, PRDX4, SLIRP, DLD, ENO3, CCT8, PGAM1, ST13, ACTR2, PLS3, EIF4E, GSTP1, RPS27A, VPS35, ADK, BCAR3, DCTN1, CUTA, SPTBN5, ME1, STRAP, TTLL12, MAT2A, YWHAH, TUBA8, GOT1, TIMP2, PSAP, ATXN10, DCTN2, ACTR1A, BCAT2, TP53, TUBB8, RPS17, CARM1, TRIP10, CPNE3, TJP2, TMOD3, HSPA4L, WRNIP1, GCN1, FAM114A1, LARS1, REEP5, RAD50, PA2G4, AHCY, TSLIG3A, VDAC3, HCFC1, PPP2R1B, CBR1, DDX3X, RTCA, ARF1, SRRT, PSMD2, CSTF1, TOE1, NHLRC2, PUS7, HEXB, DARS1, AIMP2, FLNC, H2AC20, SRP14, EEF1D, S100A6, CCT5, GSTO1, CAD, CAPZB, SUPT5H, MAPK9, S100A16, XPOT, UBA52, RCC2, SUCLG1, HNRNPH2, AKR7A2, H2BC21, GBF1, ARCN1, STIP1, ALDOA, NPEPPS, ANXA5, INF2, MTHFD1L, FASN, RAN, ACADVL, H2AZ1, TKT, PDHA1, PNPO, ACTN1, DECR1, CNN3, UBXN1, ADSL, FLII, PSMC2, PAPSS2, HNRNPH1, RPA2, MSH6, HSPA1L, PDXK, LGALS3BP, APRT, NMT1, EEF1B2, TPI1, DHX15, COPA, CANX, ERP44, DLAT, PAFAH1B1, CIAO2B, EIF2S3, ATL3, DYNC1H1, DDX17, SP100, UBE2N, ABCE1, ACTR10, NT5DC1, ATP5F1A, PSMB2, SLC25A5, ERO1B, HNRNPM, CCT4, ACTR1B, HEATR3, NAP1L1, SEC24D, ARF3, HSDL2, THYN1, PFAS, YAP1, SKP1, S100A10, CSK, CNOT12, SND1, RAB10, ZC3HC1, PRKAR2A, NUP85, POLD2, TXNDC17, KHDRBS1, ARHGDIA, USP14, RAB1A, IDH2, LAP3, SMC1A, RPLP1, ISG15, HSPD1, CNN2, SUGT1, C1QBP, EPS8L2, CLTC, VCP, RBBP7, ERRFI1, ACLY, HSD17B10, ACSL4, HYOU1, PPP1CB, MVK, TARS1, PGAM2, ILK, MRPS35, NIBAN1, OXSR1, PSMD5, CS, STK38, RPS25, PRKACA, RAB1B, SCYL1, EEF1G, LIMCH1, CDA, CTH, RPS6KA3, NUB1, TAF9, PSMA2, UGDH, WAC, PAFAH1B2, HSPA8, GRHPR, AHNAK, ILKAP, NAGK, TUBA1A, CYFIP1, ATP6V1B2, MCM6, RCC1, PEBP1, TK1, PCNA, CALD1, PELO, ASB3, RPRD1A, KRT8, RANBP3, MDH2, PMPCB, DNM2, SEC31A, ALDH2, HSPH1, CLPP, ETFA, RPL3, RPA1, RAB5B, JUP, DHX9, PAPSS1, EFTUD2, DSTN, NUP107, NUP62, SLK, PDP1, SEPHS1, PTGES2, GTF2I, PLS1, PNP, POFUT1, RPS15A, MCTS1, PPIB, PRDX6, STAT3, TUBA4A, NONO, EIF3M, RTRAF, PML, SIRAL1, STK39, CFL1, SERPINH1, PPP1CA, IDH3A, SEPTIN11, CAPN2, HNRNPK, PLOD1, RPS3, EPRS1, MYH10, ACO1, NXN, CUL2, EIF2B4, HNRNPC, ERO1A, GLOD4, ACOT9, PPAT, LASP1, NUP205, UBE2M, RAB5C, SNRNP200, HINT1, NUCLEOLIN, BLMH, HNRNPD, AK1, SPTAN1, ENO1, CSTF3, CPNE1, DEK, OAT, AKR1C1, ALDH9A1, ARFIP1, BAX, SAR1A, RPL8, PSMD1, RFC4, AP2B1, ACTA1, CAPG, GDI1, BCCIP, HNRNPU, SORD, ABCF2, HDAC1, NCBP1, LONP1, PSMA1, HMGCL, RPL10, PPIA, S100A4, PCMT1, ALDH18A1, GRB2, UPF1, GSTM3, ANP32E, EHD1, YWHAE, YWHAQ, RPS12, G3BP1, PLOD2, ZYX, AP1B1, HMGB2, MAT2B, CARHSP1, HSPA1B, GSTK1, CCT2, PSMA6, SLC4A1AP, MATR3, API5, IMPA1, PDIA6, SFN, MCMBP, NAA15, UCHL3, PPP2R5D, LTA4H, ACACA, CCT7, NCAPD2, TWF1, CBX3, HMGB1, GLS, ACAA1, DPP3, ERP29, THRAP3, NELFA, PRDX2, MPST, RPS2, PGLS, RPL11, PYCR1, ARF4, EIF5AL1, MTHFD1, SF3A1, USO1, RDX, PSME4, PRPF4, SLC25A6, PSMD7, RPS14, KYAT3, PICALM, ARPC4, CCT6A, XRN2, PFKL, RPS4X, EIF3A, ELOC, ZNF185, BAG6, CTBP1, EEF1A1, KRT14, NSUN2, NASP, CTSB, ECHDC1, CORO1B, GMPS, DDX5, NUP50, UBA3, ATIC, H2AC25, FKBP4, GMFB, RPS11, GPI, PAFAH1B3, ATP1A1, ARPC2, AP1M1, EIF3F, RANBP2, KRT1, VAPA, PSMA7, HPCAL1, GOT2, OTUB1, HSPA5, UBE2L3, KRT6A, GNAI2, USP5, CPOX, SF3B4, RPL17, GLRX, TPP1, PSMB7, UBE2V1, RARS1, CAND1, ECI2, ILF3, GAPDH, SART3, QKI, KRT3, CTSD, PNN, GFPT1, PYCR2, NANS, H2AZ2, PSMB1, ACAT1, EHD2, GRPEL1, IARS2, IDH3B, KTN1, GDI2, SSB, GSN, ENO2, BID, SLC25A4, SMC2, ZW10, FEN1, HNRNPL, HSPA6, CMPK1, ELP2, MAVS, GFPT2, RPL12, SPTBN4
Column: NIHMS778059-supplement-supp_tables.xlsx-heat_inact_18_acrylamide-symbol
Caption: examples of cysteines that were preferentially liganded by the latter fragments (Fig. 1d and **Supplementary Table 1**)

Genes (6): CASP6, CASP8, CASP3, CASP10, CASP2, CASP9
Column: NIHMS778059-supplement-supp_tables.xlsx-caspases_Jurkat_ABPP-SILAC-Protein
Caption: examples of cysteines that were preferentially liganded by the latter fragments (Fig. 1d and **Supplementary Table 1**)

Paper: PMC4919207 (part 1 of 4)
